Paper: PMC11411030
Source: Rummagene, which extracts columns of genes from supplementary tables. Genes are given as human symbols even where the study used another organism, and not in the table's order.

Column: 12672_2024_Article_1344.nxml-Table_2-Gene
Genes (6): BRCA1 FANCA MLH1 MSH2 MSH6 MUTYH
